Paper: PMC1913542
Gene lists read by software from the paper's tables and supplementary files (Rummagene). Names were converted to human gene symbols, whatever the organism studied; row order is not kept.

Column: 1471-2105-8-194.nxml--Gene1
Caption: Similar observations were made over all datasets (see Additional file 4 and Additional file **5**)  Number of datasets on which a PPI or GGI demonstrate significant correlationPDE6DUBE2D1PRKAR1ARPLP1CDC2RRM2EIF3S10EIF3S4MCM2CKS2S100A8POLD2PDCD6GOT2MDH2EXOSC8
Genes (22): AKAP11, SPAG5, CCNA2, PBK, EIF3J, MTREX, EIF3C, RPLP2, CCNB1, RRM1, RNF11, S100A9, POLDIP2, PDCD6IP, RRM2, MDH2, CCNB2, ARL2, PCNA, NDUFS1, MCM5, EIF4G2

Column: 1471-2105-8-194.nxml--Gene2
Genes (15): EXOSC8, POLD2, RRM2, MDH2, EIF3G, S100A8, RPLP1, CKS2, MCM2, PDCD6, GOT2, PRKAR1A, UBE2D1, PDE6D, EIF3A
